Paper: PMC7499180
Source: Rummagene, which extracts columns of genes from supplementary tables. Genes are given as human symbols even where the study used another organism, and not in the table's order.

Column: 41598_2020_Article_72305.nxml--Antibody
Caption: tissue sections were immunostained with the following primary antibodies, which are listed in Table **1**  Description of antibodies used for immunohistochemistryFOXP3IL-17STAT5p-STAT5STAT3p-STAT3SOCS3SOCS1
Genes (5): STAT3, SOCS3, IL17A, SOCS1, FOXP3
